Gene lists read by software from the paper's tables and supplementary files (Rummagene). Names were converted to human gene symbols, whatever the organism studied; row order is not kept.

Genes (6): AXL, DPP4, TMPRSS2, ANPEP, ACE2, NRP1
Column: ijms-26-01328.nxml-Table_1-Homology_Model_Low_DOPE_Score

Genes (8): DPP4, ACE2, HSPG2, AXL, ANPEP, CEACAM1, NRP1, TMPRSS2
Column: ijms-26-01328.nxml-Table_3-Bovine_Genes

Paper: PMC11818245
